Source: Rummagene, which extracts columns of genes from supplementary tables. Genes are given as human symbols even where the study used another organism, and not in the table's order.

Genes (41): ATM, SDHA, ARID1A, CEBPA, SRC, NOTCH3, MAP2K1, GNAS, KDM6A, NSD1, PTEN, KMT2D, FLCN, MLH1, CDKN2A, BCOR, TP53, SMAD3, KMT2A, ATR, MAP2K4, KRAS, KDM5C, IDH2, SMARCA4, HNF1A, TGFBR2, GNA11, PIK3C2G, DNMT3A, RBM10, MSH2, FLT4, SETD2, JAK1, PMS2, RET, SMAD4, KMT2C, BRCA1, RNF43
Column: 12885_2022_9719_MOESM2_ESM.docx-0-Gene
Caption: By retrospectively collected all the patients’ data, 113 (**2**)  Additional file 2: Supplementary Table 2. Molecular features comparisons between PO-HPD and ER + LR groups

Paper: PMC9190100
